Paper: PMC7243683
Gene lists read by software from the paper's tables and supplementary files (Rummagene). Names were converted to human gene symbols, whatever the organism studied; row order is not kept.

Column: v1.xml-Table_2-Primer
Genes (6): FOXN4 MNX1 LHX3 CRX VSX2 SOX14
